Source: Rummagene, which extracts columns of genes from supplementary tables. Genes are given as human symbols even where the study used another organism, and not in the table's order.

Genes (8): HERC2 HLA-DQA1 DEF8 SLC45A2 RALY TYR FOXP1 IRF4
Column: v1.xml-Table_1-Gene

Paper: PMC4842155
